Source: Rummagene, which extracts columns of genes from supplementary tables. Genes are given as human symbols even where the study used another organism, and not in the table's order.

Genes (2296): ABCA2, ABCA3, ABCA5, ABCA7, ABCB1, ABCB10, ABCB4, ABCB6, ABCB7, ABCB8, ABCB9, ABCC1, ABCC10, ABCC4, ABCC5, ABCD3, ABCD4, ABCG1, ABCG2, ABHD12, ABHD13, ABHD14A, ABHD15, ABHD2, ACE, ACER3, ACP2, ACP3, ACP6, ACSL1, ACSL6, ACVR1, ACVR1B, ACVR2A, ACVR2B, ADAM10, ADAM11, ADAM15, ADAM17, ADAM19, ADAM22, ADAM23, ADAM9, ADAMTS1, ADAMTS15, ADAMTS17, ADAMTS19, ADAMTS2, ADAMTS20, ADAMTS3, ADAMTS7, ADAMTS8, ADAMTS9, ADCY1, ADCY3, ADCY6, ADCY7, ADCY9, ADGRA2, ADGRA3, ADGRB1, ADGRB2, ADGRE5, ADGRG6, ADGRL1, ADGRL2, ADGRL3, ADGRV1, ADIPOR1, ADIPOR2, ADM, ADORA2B, ADPGK, AFG3L2, AGA, AGPAT2, AGPAT3, AGPAT4, AGPAT5, AGRN, AGTRAP, AIFM1, AIG1, ALCAM, ALG1, ALG10, ALG10B, ALG11, ALG12, ALG14, ALG3, ALG5, ALG6, ALG8, ALG9, AMBN, AMFR, AMIGO2, ANG, ANGPT1, ANKH, ANKLE2, ANKRD46, ANO10, ANO5, ANO6, ANO8, ANOS1, ANTXR1, ANTXR2, APCDD1, APH1A, APH1B, APLP1, APLP2, APMAP, APOC1, APOD, APOE, APOO, APOOL, APP, ARL6IP1, ARL6IP5, ARL6IP6, ARLN, ARMH4, ARSA, ARSB, ARSG, ARSJ, ARSK, ART5, ARV1, ASAH1, ASIC1, ASPH, ASPNAT, ASTN1, ATAD1, ATAD3A, ATAD3B, ATF6, ATG9A, ATL1, ATL2, ATP10D, ATP11A, ATP11B, ATP11C, ATP13A1, ATP13A2, ATP13A3, ATP1A1, ATP1A3, ATP1B1, ATP1B2, ATP1B3, ATP2A2, ATP2B1, ATP2B3, ATP2B4, ATP2C1, ATP5MC1, ATP5MC2, ATP5MC3, ATP5ME, ATP5MF, ATP5MG, ATP5MJ, ATP5MK, ATP5PB, ATP6AP1, ATP6AP2, ATP6V0A1, ATP6V0A2, ATP6V0B, ATP6V0C, ATP6V0E1, ATP6V0E2, ATP7A, ATP7B, ATP8A1, ATP8B2, ATP9A, ATP9B, ATRAID, ATRN, ATRNL1, AUP1, B3GALNT2, B3GALT6, B3GAT3, B3GLCT, B3GNT2, B3GNT5, B4GALNT1, B4GALNT3, B4GALNT4, B4GALT1, B4GALT2, B4GALT3, B4GALT4, B4GALT5, B4GALT6, B4GALT7, B4GAT1, BACE1, BACE2, BAMBI, BCAM, BCAP29, BCAP31, BCHE, BCS1L, BET1, BLCAP, BLTP1, BLTP2, BMP1, BMP3, BMP6, BMP7, BMPR1A, BMPR1B, BMPR2, BNIP1, BNIP3, BNIP3L, BOC, BRI3BP, BSCL2, BSG, BST2, BTD, BTN2A1, BTN2A2, BTN3A2, BTN3A3, C11orf24, C15orf61, C17orf58, C18orf32, C1GALT1, C1GALT1C1, C1GALT1C1L, C1QL1, C1R, C1orf54, C1orf56, C2CD2L, C3orf52, C3orf80, C5orf15, C6orf120, C6orf89, CA11, CA12, CACHD1, CACNA1H, CACNA2D1, CACNA2D2, CACNA2D3, CADM1, CADM4, CALR, CALU, CAMLG, CANT1, CANX, CASD1, CCDC107, CCDC126, CCDC134, CCDC136, CCDC167, CCDC3, CCDC47, CCDC51, CCDC80, CCDC90B, CCN1, CCN2, CCN3, CCPG1, CD109, CD151, CD164, CD276, CD302, CD320, CD44, CD46, CD47, CD55, CD58, CD59, CD63, CD68, CD81, CD82, CD83, CD9, CD99L2, CDC50A, CDH1, CDH2, CDH23, CDH24, CDH3, CDH4, CDH7, CDHR1, CDIPT, CDKAL1, CDON, CDS1, CDS2, CEBPZOS, CELSR1, CELSR2, CELSR3, CEMIP, CEMIP2, CEPT1, CERCAM, CERS1, CERS2, CERS4, CERS5, CERS6, CES2, CES3, CGA, CGREF1, CHDH, CHGB, CHID1, CHPF, CHPF2, CHPT1, CHRD, CHRNA5, CHRNB1, CHST10, CHST11, CHST12, CHST14, CHST15, CHST3, CHST7, CHSY1, CHSY3, CILP2, CISD2, CKAP4, CKLF, CKLF-CMTM1, CLCC1, CLCN2, CLCN3, CLCN5, CLCN6, CLCN7, CLDN1, CLDN12, CLDND1, CLEC11A, CLGN, CLMN, CLN3, CLN5, CLN6, CLPTM1, CLSTN1, CLSTN2, CLSTN3, CLU, CMTM4, CMTM6, CMTM8, CNIH1, CNIH4, CNNM1, CNNM2, CNNM3, CNNM4, CNPY2, CNPY3, CNPY4, CNTFR, CNTN1, CNTNAP1, CNTNAP3, COA1, COA3, COCH, COL12A1, COL13A1, COL14A1, COL18A1, COL19A1, COL1A1, COL21A1, COL23A1, COL24A1, COL25A1, COL26A1, COL2A1, COL3A1, COL4A1, COL4A2, COL4A3, COL4A4, COL4A5, COL4A6, COL5A1, COL5A2, COL6A1, COL6A2, COL8A1, COL9A2, COLEC12, COLGALT1, COLGALT2, COMT, COQ2, COX10, COX11, COX14, COX15, COX16, COX18, COX4I1, COX6A1, COX6C, COX7A2, COX7A2L, COX7B, COX7C, COX8A, COXFA4, CPD, CPE, CPM, CPQ, CPT1A, CPVL, CR2, CREB3, CREB3L2, CREG1, CRELD1, CRELD2, CRIM1, CRISPLD1, CRLF1, CRLS1, CRTAC1, CRTAP, CSF1, CSGALNACT2, CSPG4, CSPG5, CST3, CTBS, CTNS, CTSA, CTSB, CTSC, CTSD, CTSH, CTSL, CTSV, CTSZ, CXADR, CXCL16, CXCR4, CYB561A3, CYB561D2, CYB5A, CYB5B, CYB5D2, CYBA, CYBC1, CYBRD1, CYC1, CYP26A1, CYP2J2, CYP2S1, CYP2U1, CYP4X1, DAD1, DAG1, DAGLB, DCAKD, DCBLD1, DCBLD2, DCHS1, DCHS2, DDOST, DDR2, DDRGK1, DEGS1, DELE1, DERL1, DERL2, DGAT1, DGCR2, DGKE, DHCR24, DHCR7, DHRS13, DHRS7, DHRS7B, DIPK1A, DIPK1B, DIPK2A, DISP1, DLK2, DLL3, DLL4, DMKN, DNAJB11, DNAJB12, DNAJB14, DNAJB9, DNAJC1, DNAJC10, DNAJC11, DNAJC16, DNAJC18, DNAJC25, DNAJC25-GNG10, DNAJC3, DNAJC5, DNASE1L1, DNASE2, DOLK, DOLPP1, DPAGT1, DPM2, DPM3, DPP4, DPY19L1, DPY19L3, DPY19L4, DRAM1, DRAM2, DSC2, DSC3, DSE, DSG2, DST, DUS4L-BCAP29, EBP, EBPL, ECE1, ECEL1, EDA, EDEM1, EDEM2, EDEM3, EDIL3, EDNRA, EFCAB14, EFEMP1, EFNA1, EFNA4, EFNA5, EFNB1, EFNB2, EFNB3, EGF, EGFL7, EGFLAM, EGFR, EI24, EIF2AK3, ELOVL1, ELOVL2, ELOVL4, ELOVL5, ELOVL6, ELOVL7, EMB, EMC1, EMC10, EMC3, EMC4, EMC6, EMC7, EMD, EMID1, EMILIN3, EMP2, EMP3, ENDOD1, ENDOG, ENPEP, ENPP1, ENPP2, ENPP4, ENPP5, ENTPD4, ENTPD5, ENTPD6, ENTPD7, ENTREP1, EOGT, EPCAM, EPDR1, EPHA2, EPHA3, EPHA4, EPHA5, EPHA7, EPHA8, EPHB1, EPHB2, EPHB3, EPHB4, EPHX1, EPOR, ERAP1, ERAP2, ERBB2, ERBB3, ERBB4, ERFE, ERG28, ERGIC1, ERGIC2, ERGIC3, ERLEC1, ERLIN1, ERMP1, ERN1, ERO1A, ERO1B, ERP29, ERP44, ESYT1, ESYT2, EXOG, EXT1, EXT2, EXTL2, EXTL3, F11R, F2R, F2RL1, F3, FA2H, FAABTP, FAAH, FADS1, FADS2, FADS3, FAM162A, FAM171A1, FAM171A2, FAM171B, FAM174A, FAM174C, FAM20B, FAM20C, FAM234A, FAM234B, FAM241A, FAM241B, FAM3C, FAM8A1, FAS, FAT1, FAT3, FAT4, FBLN1, FBLN5, FBN1, FBN2, FCGRT, FGFBP3, FGFR1, FGFR2, FGFR3, FGFR4, FGFRL1, FITM2, FJX1, FKBP10, FKBP11, FKBP14, FKBP2, FKBP7, FKBP9, FKRP, FKTN, FLRT3, FLT1, FLT4, FLVCR1, FN1, FNDC1, FNDC3A, FNDC3B, FOXRED2, FRAS1, FREM2, FRRS1, FST, FSTL1, FSTL4, FUCA1, FUCA2, FUNDC1, FUNDC2, FURIN, FUT4, FUT8, FXYD5, FZD1, FZD2, FZD3, FZD4, FZD5, FZD6, FZD7, FZD8, FZD9, G6PC3, GAA, GABBR2, GABRB3, GABRD, GAL3ST1, GALC, GALNT1, GALNT10, GALNT11, GALNT12, GALNT14, GALNT16, GALNT18, GALNT2, GALNT3, GALNT4, GALNT6, GALNT7, GANAB, GAS1, GAS6, GASK1A, GCNT1, GDF11, GDF15, GDF7, GDPD1, GET1, GET1-SH3BGR, GFRA1, GGCX, GGH, GGT7, GHITM, GINM1, GJA1, GJA3, GJB2, GJC1, GK, GLA, GLB1, GLB1L, GLB1L2, GLB1L3, GLCE, GLG1, GLIPR2, GLMP, GLRB, GLT8D1, GLT8D2, GM2A, GNPTAB, GNPTG, GNS, GOLGA5, GOLGB1, GOLIM4, GOLM1, GOLT1B, GOSR1, GOSR2, GPAA1, GPAT3, GPAT4, GPC1, GPC2, GPC3, GPC4, GPC6, GPLD1, GPM6A, GPM6B, GPR107, GPR108, GPR137, GPR137B, GPR155, GPR161, GPR180, GPR27, GPR37, GPRC5A, GPRC5B, GPRC5C, GPX1, GPX3, GPX8, GRAMD1A, GRAMD1B, GRAMD4, GRID1, GRIK3, GRINA, GRN, GSN, GUSB, GXYLT1, GXYLT2, H6PD, HACD1, HACD2, HACD3, HACL2, HAS3, HBEGF, HEG1, HERPUD1, HERPUD2, HEXA, HEXB, HFE, HGSNAT, HHAT, HHIP, HIGD1A, HIGD2A, HILPDA, HLA-A, HLA-B, HLA-C, HLA-DQB1, HLA-DRB1, HLA-DRB5, HM13, HMCN1, HMGCR, HMOX1, HPSE, HS2ST1, HS3ST3A1, HS3ST3B1, HS6ST1, HS6ST2, HS6ST3, HSD17B12, HSD17B6, HSDL1, HSP90B1, HSPA13, HSPA5, HSPG2, HTRA1, HTRA2, HYAL2, HYOU1, ICAM5, ICMT, IDS, IDUA, IER3IP1, IFI30, IFI6, IFITM1, IFITM2, IFNAR1, IFNAR2, IFNGR1, IFNLR1, IGDCC3, IGDCC4, IGF1R, IGF2R, IGFBP2, IGFBP5, IGSF10, IGSF3, IGSF8, IGSF9, IGSF9B, IKBIP, IL10RB, IL12RB2, IL13RA1, IL17RA, IL17RB, IL17RC, IL17RD, IL18R1, IL1RAP, IL27RA, IL4R, IL6ST, ILDR2, INAFM2, INHBB, INSIG1, INSIG2, INSR, ISM1, ISM2, ITFG1, ITGA1, ITGA2, ITGA3, ITGA4, ITGA5, ITGA6, ITGA7, ITGA8, ITGA9, ITGAE, ITGAV, ITGB1, ITGB5, ITGB8, ITIH5, ITM2B, ITM2C, ITPR1, ITPR2, ITPR3, ITPRIPL2, JAG1, JAG2, JAGN1, JAM2, JAM3, JKAMP, JMJD8, JPH1, JTB, KCNA3, KCNB2, KCNJ8, KCNK1, KCNK5, KCNQ5, KDELR1, KDELR2, KDELR3, KDSR, KIAA0319, KIAA0319L, KIAA1549, KIAA1549L, KIAA2013, KIDINS220, KIRREL1, KIT, KITLG, KREMEN1, KREMEN2, KRTCAP2, KTN1, L1CAM, LAMA1, LAMA3, LAMA4, LAMA5, LAMB1, LAMB2, LAMC1, LAMC2, LAMC3, LAMP1, LAMP2, LAMP3, LAPTM4A, LAPTM4B, LARGE1, LARGE2, LBR, LCLAT1, LDLR, LDLRAD3, LEMD2, LEMD3, LEPR, LEPROT, LEPROTL1, LETM1, LETMD1, LGALS3BP, LGI2, LGMN, LGR4, LGR5, LHFPL2, LHFPL4, LHFPL6, LIFR, LINGO1, LIPA, LIPG, LMAN1, LMAN2, LMAN2L, LMBR1, LMBR1L, LMBRD1, LMBRD2, LMF1, LMF2, LMLN, LMTK2, LNPEP, LNPK, LOX, LOXL1, LOXL2, LOXL3, LPAR1, LPAR3, LPCAT2, LPCAT3, LPCAT4, LPGAT1, LPL, LRCH1, LRCH3, LRFN1, LRFN3, LRFN4, LRIG1, LRIG2, LRIG3, LRP1, LRP10, LRP11, LRP12, LRP1B, LRP2, LRP3, LRP4, LRP5, LRP6, LRP8, LRPAP1, LRRC17, LRRC24, LRRC4B, LRRC59, LRRC8A, LRRC8B, LRRC8C, LRRC8D, LRRC8E, LRRN2, LRRTM4, LSR, LTAP1, LTBP1, LTBP2, LTBP3, LTBP4, LTK, LY75-CD302, LYSMD3, M6PR, MACO1, MAGT1, MAL2, MAN1A1, MAN1A2, MAN1B1, MAN1C1, MAN2A1, MAN2A2, MAN2B1, MAN2B2, MAN2C1, MANBA, MANBAL, MANEA, MANEAL, MANF, MANSC1, MARCHF5, MARCHF6, MARCHF9, MARVELD1, MARVELD3, MATN2, MBOAT1, MBOAT2, MBTPS1, MBTPS2, MCAM, MCFD2, MCOLN1, MCOLN2, MCOLN3, MCTP1, MCU, MCUB, MCUR1, MDGA1, MDK, MEGF10, MEGF8, MEGF9, MELTF, MERTK, MESD, MET, MFAP2, MFAP3, MFF, MFGE8, MFSD1, MFSD11, MFSD12, MFSD2A, MFSD6, MFSD8, MGAT1, MGAT2, MGAT4A, MGAT5, MGST1, MGST2, MGST3, MIA2, MIA3, MICOS10, MICOS10-NBL1, MIMS1, MIMS2, MINPP1, MISO1, MLEC, MME, MMGT1, MMP15, MMP2, MMP25, MOGS, MOSPD2, MOXD1, MPC1, MPC2, MPDU1, MPPE1, MPV17, MPV17L2, MPZL1, MPZL2, MPZL3, MR1, MRAP2, MRC2, MRS2, MSANTD3-TMEFF1, MSMO1, MTDH, MTFP1, MTNAP1, MYADM, MYDGF, MYORG, NAAA, NAALAD2, NAGA, NAGLU, NAGPA, NAT14, NBL1, NCAM1, NCEH1, NCLN, NCR3LG1, NCSTN, NDC1, NDFIP1, NDFIP2, NDNF, NDST1, NDST2, NDUFA1, NDUFA11, NDUFA13, NDUFB11, NDUFB2, NDUFB3, NDUFB4, NDUFB5, NDUFB6, NDUFB8, NDUFC1, NDUFC2, NDUFC2-KCTD14, NECTIN1, NECTIN2, NELL2, NEMP1, NEMP2, NENF, NEO1, NETO2, NFXL1, NHLRC3, NICOL1, NID1, NID2, NINJ1, NIPA1, NIPA2, NIPAL1, NIPAL3, NLGN1, NLGN2, NMU, NNT, NOG, NOMO2, NOTCH1, NOTCH2, NOTCH3, NPC1, NPC2, NPDC1, NPNT, NPPC, NPTN, NPTX1, NPTX2, NPTXR, NRCAM, NRP1, NRP2, NRSN2, NRXN3, NSG1, NTN1, NTN4, NTS, NUCB1, NUCB2, NUP210, NXPE3, NXPH4, OAF, OCIAD1, OCIAD2, OCLN, ODR4, OGFOD3, OLFM2, OLFML2A, OLFML2B, OMA1, OPA3, OPN3, ORAI1, ORMDL1, ORMDL2, ORMDL3, OS9, OSBPL5, OSBPL8, OSMR, OST4, OSTC, OSTM1, OXA1L, P2RX4, P2RX5, P2RY1, P3H1, P3H2, P3H3, P3H4, P4HA1, P4HA2, P4HB, P4HTM, PACC1, PAG1, PAM, PANX1, PAPLN, PAQR3, PAQR4, PAQR8, PARL, PARM1, PARP16, PBXIP1, PCDH1, PCDH18, PCDH19, PCDH7, PCDH9, PCDHA10, PCDHGA1, PCDHGA10, PCDHGA11, PCDHGA12, PCDHGA2, PCDHGA3, PCDHGA4, PCDHGA5, PCDHGA6, PCDHGA7, PCDHGA8, PCDHGA9, PCDHGB1, PCDHGB2, PCDHGB3, PCDHGB4, PCDHGB5, PCDHGB6, PCDHGB7, PCDHGC3, PCDHGC4, PCDHGC5, PCNX1, PCNX3, PCNX4, PCOLCE, PCOLCE2, PCSK1N, PCSK5, PCSK6, PCSK7, PCYOX1, PCYOX1L, PDE3B, PDGFC, PDGFD, PDGFRA, PDGFRL, PDIA3, PDIA4, PDIA5, PDPN, PDZD8, PEMT, PERP, PET100, PET117, PEX13, PGAP1, PGAP3, PGAP4, PGAP6, PGRMC1, PGRMC2, PHB1, PHB2, PHTF1, PHTF2, PIEZO1, PIGB, PIGC, PIGF, PIGG, PIGH, PIGK, PIGL, PIGM, PIGN, PIGO, PIGP, PIGQ, PIGS, PIGT, PIGU, PIGV, PIGX, PIP4P1, PIP4P2, PKD1, PKD2, PKDCC, PLA2G12A, PLA2G15, PLAC1, PLAT, PLAU, PLAUR, PLBD2, PLD3, PLGRKT, PLOD1, PLOD2, PLOD3, PLP2, PLPP1, PLPP3, PLPP5, PLPP6, PLXNA1, PLXNA2, PLXNA3, PLXNA4, PLXNB1, PLXNB2, PLXNC1, PLXND1, PMEL, PMP22, PNPLA6, PODXL, PODXL2, POFUT1, POFUT2, POFUT3, POFUT4, POGLUT1, POGLUT2, POGLUT3, POMGNT1, POMGNT2, POMT1, POMT2, PON2, POPDC1, POR, PORCN, PPAN-P2RY11, PPIB, PPIC, PPT1, PRADC1, PRAF2, PRCP, PRDX4, PREB, PRKCSH, PRNP, PROCR, PROS1, PRRG1, PRRG4, PRRT3, PRRT4, PRSS12, PRSS23, PRSS35, PRTG, PSAP, PSEN1, PSEN2, PSENEN, PTCH1, PTDSS1, PTGER4, PTGFRN, PTHLH, PTK7, PTPRA, PTPRD, PTPRF, PTPRG, PTPRJ, PTPRM, PTPRS, PTPRU, PTTG1IP, PTX3, PVR, PXDN, PXMP2, PXYLP1, QPCT, QPCTL, QRFPR, QSOX1, QSOX2, RAB5IF, RABAC1, RAMP1, RCE1, RCN1, RCN2, RDH11, RECK, REEP1, REEP2, REEP3, REEP4, REEP5, REEP6, RELL1, RELT, RER1, RET, RETREG1, RETREG2, RETREG3, RETSAT, RFNG, RFT1, RGMB, RHBDD1, RHBDD2, RHBDD3, RHBDF2, RHBDL3, RLN2, RMND1, RNASE4, RNASEK, RNASET2, RNF103, RNF121, RNF122, RNF128, RNF13, RNF130, RNF139, RNF145, RNF149, RNF150, RNF167, RNF170, RNF185, RNF19A, RNF19B, RNF215, RNF24, RNF43, RNFT1, RNFT2, ROBO1, ROBO2, ROMO1, ROR1, ROR2, RPN1, RPN2, RPRM, RPRML, RRBP1, RTN1, RTN2, RTN3, RTN4, RTN4R, RTN4RL1, RTN4RL2, RXYLT1, RYK, RYR2, S1PR1, S1PR2, SACM1L, SAMD8, SARAF, SAYSD1, SC5D, SCAMP1, SCAMP2, SCAMP4, SCAP, SCARA3, SCARB1, SCARB2, SCARF2, SCD, SCD5, SCN8A, SCN9A, SCO1, SCO2, SCPEP1, SCUBE1, SDC1, SDC2, SDC3, SDC4, SDF2, SDF2L1, SDF4, SDHC, SDHD, SDK1, SDK2, SEC11A, SEC11C, SEC22A, SEC22B, SEC22C, SEC61A1, SEC61A2, SEC61B, SEC61G, SEC62, SEC63, SEL1L, SEL1L3, SELENBP1, SELENOF, SELENOI, SELENOM, SELENON, SELENOP, SELENOS, SEMA3A, SEMA3C, SEMA3D, SEMA3E, SEMA3F, SEMA3G, SEMA4B, SEMA4C, SEMA4D, SEMA4F, SEMA4G, SEMA5B, SEMA6A, SEMA6B, SEMA6D, SEMA7A, SERINC1, SERINC2, SERINC3, SERINC5, SERP1, SERPINE2, SERPINF1, SERPINH1, SERPINI1, SEZ6L2, SFRP1, SFRP5, SFT2D1, SFT2D2, SFT2D3, SFXN1, SFXN2, SGCB, SGCE, SGMS1, SGMS2, SGPL1, SGPP1, SGPP2, SGSH, SHISA2, SHISA5, SHISA8, SIAE, SIDT2, SIGIRR, SIGMAR1, SIL1, SIRPA, SLC10A3, SLC10A7, SLC11A2, SLC12A2, SLC12A4, SLC12A6, SLC12A9, SLC15A4, SLC16A1, SLC16A10, SLC16A13, SLC16A14, SLC16A2, SLC16A6, SLC16A9, SLC17A5, SLC18B1, SLC19A1, SLC19A2, SLC19A3, SLC1A1, SLC1A2, SLC1A3, SLC1A4, SLC1A5, SLC20A1, SLC20A2, SLC22A17, SLC22A23, SLC22A5, SLC23A2, SLC24A4, SLC25A11, SLC25A14, SLC25A15, SLC25A17, SLC25A19, SLC25A20, SLC25A24, SLC25A25, SLC25A29, SLC25A3, SLC25A32, SLC25A38, SLC25A39, SLC25A4, SLC25A44, SLC25A5, SLC26A11, SLC26A2, SLC26A6, SLC27A2, SLC27A4, SLC27A6, SLC29A1, SLC29A2, SLC29A3, SLC2A1, SLC2A12, SLC2A13, SLC2A3, SLC2A4, SLC2A6, SLC2A8, SLC30A1, SLC30A10, SLC30A4, SLC30A5, SLC30A6, SLC30A7, SLC30A9, SLC31A1, SLC33A1, SLC33A2, SLC35A1, SLC35A2, SLC35A3, SLC35A5, SLC35B1, SLC35B2, SLC35B3, SLC35B4, SLC35C1, SLC35D1, SLC35D3, SLC35E1, SLC35E2B, SLC35E3, SLC35F1, SLC35F2, SLC35F5, SLC35F6, SLC35G1, SLC35G2, SLC35H1, SLC36A4, SLC37A1, SLC37A3, SLC37A4, SLC38A1, SLC38A10, SLC38A12, SLC38A2, SLC38A3, SLC38A6, SLC38A7, SLC38A9, SLC39A1, SLC39A10, SLC39A11, SLC39A13, SLC39A14, SLC39A3, SLC39A4, SLC39A6, SLC39A8, SLC39A9, SLC3A2, SLC41A1, SLC41A2, SLC41A3, SLC43A1, SLC44A1, SLC44A2, SLC44A5, SLC45A3, SLC45A4, SLC46A1, SLC46A3, SLC47A1, SLC49A4, SLC4A11, SLC4A2, SLC4A4, SLC4A7, SLC50A1, SLC52A2, SLC5A3, SLC5A6, SLC60A2, SLC61A1, SLC66A1, SLC67A2, SLC68A1, SLC6A15, SLC6A6, SLC6A8, SLC6A9, SLC71A1, SLC71A2, SLC75A1, SLC7A1, SLC7A11, SLC7A2, SLC7A5, SLC7A6, SLC7A8, SLC8B1, SLC9A1, SLC9A6, SLC9A7, SLC9A8, SLC9B2, SLC9D1, SLCO3A1, SLCO4A1, SLCO4C1, SLCO5A1, SLIT1, SLIT2, SLIT3, SLMAP, SMIM12, SMIM13, SMIM15, SMIM19, SMIM30, SMIM7, SMO, SMOC1, SMPD1, SMPD2, SMPD4, SMPDL3A, SMPDL3B, SNED1, SNX13, SNX14, SNX19, SNX25, SOAT1, SORL1, SORT1, SPCS1, SPCS2, SPCS3, SPG7, SPINT1, SPINT2, SPNS1, SPOCK1, SPON1, SPPL2A, SPPL2B, SPPL3, SPRYD4, SPTLC1, SPTSSA, SRD5A3, SREBF1, SREBF2, SRPRB, SRPX, SSR1, SSR2, SSR3, SSR4, ST3GAL1, ST3GAL2, ST3GAL4, ST3GAL6, ST6GAL1, ST6GALNAC3, ST7, ST7L, ST8SIA4, STARD3, STARD3NL, STC2, STEAP1, STEAP2, STEAP3, STIM1, STIM2, STIMATE, STIMATE-MUSTN1, STING1, STMP1, STOM, STOML1, STT3A, STT3B, STX10, STX12, STX16, STX18, STX3, STX4, STX5, STX6, STX7, STX8, SUCO, SULF1, SULF2, SUMF1, SUMF2, SUN1, SUN2, SURF1, SURF4, SUSD1, SUSD5, SUSD6, SV2A, SVEP1, SYNE1, SYNE2, SYNE3, SYNGR1, SYNGR2, SYNJ2BP, SYP, SYPL1, SYPL2, SYS1, SYT11, SYT14, SYT3, SYT9, SYVN1, TAC1, TAOK2, TAPT1, TBL2, TCTN1, TCTN2, TCTN3, TECR, TENM3, TENM4, TEX2, TEX261, TFPI, TFPI2, TFRC, TGFB1, TGFB2, TGFBR1, TGFBR2, TGFBR3, TGIF2-RAB5IF, TGOLN2, THBD, THBS1, THEM6, THSD4, TIMM21, TIMM23, TIMP1, TIMP2, TIMP3, TLCD1, TLCD3A, TLCD4, TLCD4-RWDD3, TLCD5, TLL2, TM2D1, TM2D2, TM2D3, TM7SF2, TM7SF3, TM9SF1, TM9SF2, TM9SF3, TM9SF4, TMBIM1, TMBIM4, TMBIM6, TMC6, TMC7, TMCC3, TMCO1, TMED1, TMED10, TMED2, TMED3, TMED4, TMED5, TMED7, TMED7-TICAM2, TMED9, TMEFF1, TMEM101, TMEM106B, TMEM106C, TMEM107, TMEM109, TMEM11, TMEM115, TMEM117, TMEM120A, TMEM120B, TMEM123, TMEM126A, TMEM126B, TMEM127, TMEM128, TMEM129, TMEM131, TMEM131L, TMEM132A, TMEM132E, TMEM135, TMEM138, TMEM141, TMEM144, TMEM145, TMEM147, TMEM14A, TMEM14B, TMEM14C, TMEM150C, TMEM158, TMEM160, TMEM161A, TMEM161B, TMEM163, TMEM164, TMEM165, TMEM167A, TMEM167B, TMEM168, TMEM170A, TMEM175, TMEM177, TMEM178B, TMEM179B, TMEM18, TMEM181, TMEM184B, TMEM184C, TMEM185A, TMEM185B, TMEM186, TMEM187, TMEM192, TMEM198, TMEM201, TMEM203, TMEM205, TMEM208, TMEM209, TMEM214, TMEM221, TMEM222, TMEM223, TMEM230, TMEM231, TMEM234, TMEM237, TMEM242, TMEM245, TMEM248, TMEM25, TMEM254, TMEM256, TMEM258, TMEM259, TMEM260, TMEM268, TMEM33, TMEM35B, TMEM38B, TMEM39A, TMEM39B, TMEM41A, TMEM41B, TMEM43, TMEM44, TMEM45A, TMEM50A, TMEM51, TMEM59, TMEM59L, TMEM60, TMEM62, TMEM63A, TMEM63B, TMEM63C, TMEM64, TMEM65, TMEM67, TMEM68, TMEM69, TMEM70, TMEM80, TMEM87A, TMEM87B, TMEM8B, TMEM9, TMEM94, TMEM97, TMEM98, TMEM9B, TMPPE, TMTC1, TMTC2, TMTC3, TMTC4, TMUB1, TMUB2, TMX1, TMX2, TMX3, TMX4, TNC, TNFRSF10B, TNFRSF10D, TNFRSF11A, TNFRSF12A, TNFRSF19, TNFRSF1A, TNFRSF21, TNFSF9, TOMM22, TOMM5, TOMM6, TOMM7, TOR1A, TOR1B, TOR2A, TP53I11, TP53I13, TPBG, TPCN1, TPCN2, TPP1, TPRA1, TPST1, TRAM1, TRAM2, TRIM13, TRIM59, TRPC1, TRPM4, TRPM7, TSPAN10, TSPAN12, TSPAN13, TSPAN14, TSPAN15, TSPAN18, TSPAN2, TSPAN3, TSPAN31, TSPAN33, TSPAN4, TSPAN5, TSPAN6, TSPAN7, TSPAN9, TSPO, TTC17, TTYH2, TTYH3, TUSC3, TVP23B, TWSG1, TXNDC11, TXNDC12, TXNDC15, TXNDC16, TXNDC5, TYRO3, TYW1, UBAC2, UBE2J1, UBE2J2, UBIAD1, UBXN8, UGCG, UGGT1, UGGT2, UGT3A2, UGT8, ULBP1, ULBP2, ULBP3, UNC50, UNC5B, UNC5C, UNC93B1, UQCC4, UQCC5, UQCC6, UQCR10, UQCR11, UQCRQ, USE1, USP30, UST, UXS1, VAMP2, VAMP3, VAMP8, VANGL1, VANGL2, VAPA, VAPB, VCAN, VEGFA, VEGFB, VEGFC, VEZT, VGF, VIPR1, VKORC1, VKORC1L1, VLDLR, VMA12, VMA21, VMP1, VOPP1, VRK2, VSIG10, VSTM4, VTI1A, VWA1, VWDE, WBP1L, WDR83OS, WFS1, WLS, WNT10B, WNT11, WNT16, WNT5A, WNT5B, WSCD1, XK, XKR6, XPR1, XXYLT1, XYLT2, YIF1A, YIF1B, YIPF1, YIPF2, YIPF3, YIPF4, YIPF5, YIPF6, YME1L1, ZDHHC13, ZDHHC14, ZDHHC16, ZDHHC17, ZDHHC18, ZDHHC2, ZDHHC20, ZDHHC21, ZDHHC24, ZDHHC4, ZDHHC5, ZDHHC6, ZDHHC7, ZDHHC8, ZDHHC9, ZFPL1, ZFYVE27, ZMPSTE24, ZNRF3
Column: 41586_2025_9756_MOESM3_ESM.xlsx-Secretory_pathway_transcripts-gene_name

Paper: PMC12804085
